Paper: PMC9604596
Gene lists read by software from the paper's tables and supplementary files (Rummagene). Names were converted to human gene symbols, whatever the organism studied; row order is not kept.

Column: jcm-11-06006.nxml--Cell_Marker
Caption: 4 °C in a staining mix consisting of FACS buffer with fluorescently conjugated antibodies (**Table 2**)  List of fluorescently conjugated antibodies and clones used for flow cytometric analysisCD3CD4CD8CD16CD27CD28CD45RACD49dCD56CD161CD14CD19CD24CD38CD62LCD197CD69CD20CD196CD274GPR56
Genes (16): ADGRG1, CCR6, CCR7, CD14, CD19, CD24, CD27, CD274, CD28, CD38, CD4, CD69, CD8A, KLRB1, NCAM1, SELL
